Paper: PMC12487758
Source: Rummagene, which extracts columns of genes from supplementary tables. Genes are given as human symbols even where the study used another organism, and not in the table's order.

Column: CSSC-18-e202501198-s001.pdf-0-Unnamed_1
Genes (5): RPS15 RPS19 RPS23 RPS24 RPS5
